Paper: PMC9213610 (part 2 of 2)
Gene lists read by software from the paper's tables and supplementary files (Rummagene). Names were converted to human gene symbols, whatever the organism studied; row order is not kept.

Column: 11357_2022_569_MOESM1_ESM.xlsx-Table_S9_aging_Op_vs_mouse-SYMBOL
Caption: are associated with later aging, based on species and sample size (Fig. 6a, Table **S10**)  Supplementary file1 (XLSX 1700 KB)
Genes (845): CFAP61, SIM1, PAN3, YAP1, PINX1, CCDC93, GIGYF1, TMEM39A, CBL, NQO1, BORA, HRK, FOXG1, SLC25A12, HMX3, LINGO1, GFI1, NFYC, CPNE1, ADD3, TENM4, SKOR2, ILDR2, VEZF1, ELAVL2, FSHR, TMEM98, ZNF217, TNRC6C, ADGRL1, AP5M1, GPHN, F13A1, FRMD5, PTBP2, ARAP3, HOXB3, PPP4R3A, HNRNPDL, NEUROD1, NR4A2, DNMT3A, MEX3C, DBN1, VTI1A, BTRC, TGFB2, FOXP4, BCOR, NKX2-2, NFIB, PTGR3, ZNF521, ARHGEF10L, TRIP12, FOXO6, MDFIC2, ZBTB20, SP9, TNRC6A, TBCC, HOXD8, CIRSR, BRD10, ZNF703, KPNA3, LMX1A, MAFA, DLGAP1, METTL23, ZFR, RYBP, ZBTB18, OPN5, BMAL1, BNC2, PHIP, SETD2, PAX5, ZNF507, KLK13, MYL2, RCC2, NCMAP, PCK2, HOOK1, HOXB2, ING1, MBD5, TBCA, GSX2, CDK5RAP3, DPH6, MSI2, CHRNE, UBE2R2, SPRED1, MED13, DHX15, CHD9, AATF, DLG4, TBR1, SOX6, HOXB7, GBA3, TFAP2C, GBF1, FHIP1B, HSPA2, ADAMTS6, GNB2, PRDM6, TEX10, NEUROD2, CCNB1, SMG1, PAXBP1, ABCB6, MVK, YWHAE, DCUN1D1, SON, EBF2, VASH1, SGSM2, POLA1, TBX3, PHF13, KIF11, CPLX3, HNRNPH3, SPATA17, ID3, TSHZ1, OSTM1, IRX5, GABRB2, CEP112, DNAJC16, GSK3B, FST, DIPK2B, GTPBP2, UTP18, PRUNE2, SERPINC1, ZEB2, SOX13, CLCN6, RAB6A, NUP93, PSMD14, GATA2, CDKN2C, NCOA2, SMURF1, SP5, NUP214, SOWAHA, PRR16, TLE4, BCL9L, TMEM233, IRX2, RRAS, MAPKAP1, HECTD2, SLIT1, CACHD1, POU3F3, TBX18, ZNF710, AFG1L, KCTD3, MECR, UBAP1, DNPH1, MED27, PRDM8, ERLIN2, NFAT5, MAP2K5, PDIK1L, CPEB4, ST8SIA3, HIC1, ANXA2, PEBP1, SEMA6A, ASS1, FNBP1L, VEGFA, CLINT1, FOXN3, EPHA3, SAT1, INSC, RERE, ERBB4, AGBL5, BCAS3, INO80, HOXD11, ZFTRAF1, LRIT1, TFAP4, GPR143, TNPO1, HOXD10, CLPB, SUPT3H, PRDM2, HOXD3, ARHGAP23, CTNNA2, MCTP1, TMEM26, PPP3CB, RARA, DBX1, SLITRK1, ARIH1, ARID5B, HHIP, LTBP1, TENM2, NACC2, METTL9, INTS6, PAX6, MECOM, ARB2A, ITCH, QTMAN, OSBP2, WDR20, CREBZF, PSMC6, POU3F1, HIVEP2, KLHL32, GPAT4, ITGB6, NR2F1, SLC39A10, EMX2, MBIP, PNRC1, SRRM2, EGR3, FAM131A, DENND4B, ARL15, CNNM2, HAT1, ZIC2, TENT5A, OGDH, PSMD7, CERCAM, ARID4A, RGP1, LRRC8A, C1QL1, GATA6, FANCC, G3BP2, GALNT16, ST14, KLHL14, RSF1, EFNB2, ECHDC1, NCAM1, GNA12, LRRTM3, PATL1, MSANTD2, MITF, NRARP, ZNF770, CTNND1, ATAD1, MSL1, DHX35, LDB2, GALK1, ARID1B, TCF4, TBX15, GSX1, MYO3B, ONECUT1, AP1G1, PKNOX1, ACACA, RTKN2, TBL1XR1, ZNF423, DNAJC19, MID1, FBXL17, VAX1, CASK, PHF12, ARX, PRPF39, JADE1, FBXO11, RMP64, ARSJ, ARMH1, PKNOX2, KANSL1, SYNE1, PIK3CA, MAP3K20, AP2S1, GALNT5, SOX4, SRR, TLX3, TFAP2D, PSD3, TLE1, ZFP36L1, TFAP2A, UBN1, ARFGEF2, ZNF385B, HNRNPR, MYO18A, POLG, TMEM135, YLPM1, NR2F2, ST18, FUBP3, KBTBD12, LGI2, ZBTB47, LARP1, YTHDF1, NTM, TCERG1, UGT2A1, LRRTM2, RFX3, UBE2G1, APBB1, DACH1, SSBP2, TLE3, PBX1, SKOR1, TMEM33, ZFHX3, FBXO33, RORA, RIMS1, SH3GLB1, EDNRB, TACO1, METAP1D, LURAP1L, CTNNBL1, CDON, GRHL2, AP3B1, PTPA, MEF2D, GAS1, KIF5C, MPPED2, PAX2, SRSF5, CLK1, NKX2-1, ZFP36L2, FAM13B, ANTXR2, UBE3A, SLC6A17, GABRA1, KLF12, KCNJ3, ID4, CXXC5, MMS22L, CLK4, ARRDC3, C8A, MSX2, WNT5A, PICALM, CACNA1E, NFIA, ZIC5, ADAMTS3, SFPQ, WDR26, BAZ2B, FBXW11, BRD9, ARID1A, CITED2, ZBTB8A, MEIOC, SMAP1, RABGAP1L, TASOR, LRBA, FBXW4, RPS6KC1, VSX2, GMPPA, SMAD2, NFE2L1, GREM1, DLX3, VPS13B, TXNDC11, PAFAH1B1, DENND1A, ACVR2A, BLTP1, SIX1, FAXC, SOS1, EIF4G2, SREK1, MAB21L2, CCDC171, PPP2R2B, FOSL2, ALPK1, KIF3C, SPEN, KCTD9, SMAD7, MCM7, LRP12, SOX14, NPR2, SH2D4B, TRIM2, NAGS, AZIN1, SPRED2, IL20RB, VRK1, FLI1, SORCS1, SMAD6, RAB11FIP2, DYNLL2, PDCL, SESTD1, ANKRD13A, NPEPPS, ERAP1, SALL1, EFCAB7, ISL1, PRKCB, PHF21A, ONECUT2, LBX1, CBX2, RUNX1T1, DIPK2A, AIG1, RPS13, FIGN, IRX3, TMEM63B, HECTD4, PRRC2A, AGTR1, RING1, FAM217A, HIPK3, EHBP1, RSBN1, ATXN2, ARGLU1, BARHL2, MRPS9, XBP1, SERINC1, MSX1, TRIM8, GATA4, SALL2, ZCCHC7, EBF1, SIK3, WDR7, ZFPM2, ZBTB12, GNA13, C15orf61, NPAS2, HNRNPK, RUNX1, MN1, NCOR1, MARCHF6, DIAPH3, ERG28, TMEM174, ROCK1, CNOT6L, FEZF2, LRRTM1, ZBTB10, JARID2, PTPRD, FGF8, FBXW2, ESRRG, MRPS23, LMX1B, RRP15, ILRUN, IMMP1L, FAF1, GRB14, NRP2, RNF10, TJP1, HIF1AN, CHD7, FAM110B, FANCL, EFNA4, METTL15, ERI3, ABCC4, CLPX, PI4KB, TLK1, KAT6B, BARHL1, CAMK2G, CDX2, CEP170, BHLHE22, RELCH, MEF2C, ZNF462, RBFOX3, ZNF629, LENEP, HERC1, NCKAP1, PCDH7, ARHGAP15, ZNF536, ACTRT2, TSC22D1, LRRC40, BLTP2, NSD3, RANBP17, PRDM13, CDC6, RXRA, NR5A2, E2F3, DLX1, INTS10, FBXL20, FGFR2, PDE7B, FAXDC2, ADRB1, ZNF516, TRIM13, MTX2, POU4F3, PSMD11, SMG7, XPO7, PPP2R5E, PIP4K2B, ZFHX2, CDCA7, PTBP3, DLL1, HCN1, HAPLN1, ACTN1, SERINC4, PCDH1, FBXW7, TANK, NOL4, DSCAML1, DYNLRB2, KAT6A, ANKRD10, POU6F2, TMEFF2, POU3F2, NPAS3, CAMKMT, MOSMO, PHC2, SOX9, URI1, MED13L, G2E3, ANXA6, ZBTB7B, SPOCK3, ZNF503, CSNK2A2, PLK2, MAEA, OTX1, TBX2, GNG3, AVL9, NOVA1, CHCT1, PLEKHM3, PBX3, DCAF5, DDX31, KIZ, ZHX2, MIPOL1, UBA3, NEUROG2, PIPOX, KAZN, SS18, LMNA, CCDC90B, BCL11B, SHTN1, CADM1, ZC3H6, PPP4R1, RAD54B, SRF, KCTD15, ZIC1, SLC29A3, ARL4C, CLYBL, MBNL2, DNM3, PROX1, MEIS2, SYNGAP1, ZNF407, PRRX1, PLAG1, FOXL2, PIK3AP1, DMRT3, ZDHHC14, DLX2, FAM53C, HAND2, CXXC4, HAPSTR1, HNRNPD, TP53BP1, POLG2, LRP1B, SLC32A1, TFAP2B, TBX4, UBR5, NAA15, PCCA, MTSS1, EDC3, WASF2, TRPS1, ZSWIM6, FOXF2, MID1IP1, EPHA5, ADGRL3, DOCK9, WDR33, ACIN1, TGFB3, PKDCC, UPK2, HOXB5, MEIS1, EXT1, BTBD3, HIRA, CHD3, BMP4, C6orf62, OTP, ZNF644, TAB3, PAX9, MED1, HEATR5A, LRRC8D, GORASP2, NRGN, RNF182, OGA, ATG4C, GLRX3, AGO2, SLC27A3, EGLN2, GREB1L, HS3ST1, STXBP5, GSE1, ENPEP, SRSF4, ACTRT3, DMBX1, IL20RA, FLOT2, MVB12B, CEP128, AFTPH, NPTN, RBBP5, ECH1, APH1A, RASEF, TCF7L2, SCN3A, DPYD, DAZAP1, NR2E1, STAT3, DALRD3, FAM53A, BCL2L11, NR2C2, USP34, CCN1, RAB32, EIF4E3, MAPRE3, SPRY2, COL5A2, LDB3, AHDC1, FXYD6, RREB1, RGL1, RBM5, STRN4, SLIT3, AKTIP, RUFY1, PTPRG, PHLPP2, FTO, CHRNG, FAM76A, ZNF143, LMO4, NEUROD6, INSM1, IRF2BP1, GPS2, NKX2-3, ZBTB16, CRISP2, MSRA, PEX14, SH3GL2, NIPBL, TMEM260, CLDN5, PRR29, RALGAPA1, WAPL, ARHGEF37, SETD5, BRPF3, KCNN2, SCUBE3, YY1, FNDC7, TSHZ3, SETBP1, ETS1, FAM181A, BDNF, TCF24, RNF20, ANKRD44, STRBP, ZSWIM8, JAG2, TSHZ2, RHBDD3, CSDE1, TOX, TNRC18, GPBAR1, ERP44, ADCY4, NFIX, BCL11A, ZFHX4, NR1D1, SALL3, PURA, STAR, TIAM1, EIF4A2, FGF9, LIN52, COMTD1, SF3B1, RNF19B, HNRNPLL, EN1, MAF, PLXNA2, TOX3, SIX3, TOX2, SRSF6, PHOX2B, CNTRL, NEK6, NOG, HMBOX1, RNF111, RBM39, HNRNPU, THTPA, ESRP1

Column: 11357_2022_569_MOESM1_ESM.xlsx-Table_S10_EWASage_5_marsupials-SYMBOL
Caption: are associated with later aging, based on species and sample size (Fig. 6a, Table **S10**)  Supplementary file1 (XLSX 1700 KB)
Genes (1040): ZEB2, TNRC6C, ARAP1, CADM1, SEPHS1, LRP1B, CNOT4, ARHGEF7, PRMT8, POLR3B, DHX15, CACNA1B, ZNF618, PTF1A, ACACA, CLTA, RUNX2, SYNGAP1, HOXC6, DPP4, ARGLU1, DMBX1, EXT1, FNDC3B, NPAS4, KLHL32, ZIC1, CCDC39, DYRK1A, BTK, TLX1, FOS, PINX1, ERI3, THSD4, UBAP2L, NFIX, FUBP3, FBXW11, PAQR3, FERD3L, PBX3, MAP3K1, VRK2, VWC2L, DMRT3, DSCAML1, PUM2, TSHZ1, ADD3, MCTP2, MRM1, DNAJC24, AFF2, EVX1, SHANK1, VPS52, SASH1, OLA1, ZBTB18, ADGRL3, FHL1, SYN1, CACNG4, TLE1, UBE3A, APOA5, EMX2, PAX3, HOXB5, ADAMTS6, SLC8A1, PCGF6, CHD3, ONECUT2, CHN1, AMPD3, SEC23A, TANC2, OSCP1, TOB2, ADCY6, TNPO1, SMG7, DPF2, NUP214, STOX2, GATA3, ARHGAP23, NFYC, PPM1G, GSX1, CDC42, NOX3, VTI1A, TCF21, MSTN, PRDM8, NTRK3, C6orf62, DLX2, GMFB, NTM, WASF2, GRHL2, DDX25, ROBO2, NRG1, HOXD8, ARRDC4, SETD5, SGCZ, RARB, GNA12, CLXN, SORBS1, RARA, TRIR, AATF, TBR1, GPM6A, RFX1, REXO2, RNF145, GRIA3, RHCG, HOXA11, HAPSTR1, VPS13B, MAGI2, PAXBP1, QTMAN, LRFN5, AGAP3, CYLD, ADGRL2, IL17A, IRX1, SMARCC2, NR4A2, DDX55, ARX, SIX3, GABRB2, CLSTN3, BNC2, SHOX2, IKZF1, OLIG2, CRYBA4, CBX4, CDC50A, TLE3, BHLHE22, DLX1, ZNF703, CBFB, AVIL, LAMC2, KCNJ3, SND1, EDA, ERG, BAZ2A, GRIA1, HECW2, EPHA5, AGAP1, NKX2-1, IRF5, THRB, LRRC8D, EVA1C, TFAP2A, HAT1, DROSHA, CLRN3, SPRED1, TRMT1, MED29, GABRG2, APLP2, MECOM, MAT2A, FBN1, MVK, TENM3, CDK14, CXXC5, GLI3, PCDH17, RABGAP1L, EHBP1, CELF3, HNF1B, WNT1, SLC7A14, SPRY4, HOXD10, SYT7, SKOR2, EPHB2, CNOT1, BCL11A, STK38, MAP3K20, UBR2, CACNA1E, WDR26, GORAB, SATB2, DCX, POU3F1, HOXB7, PHC2, HOXB9, PUM1, PTPA, MAB21L1, SOX10, LRMDA, C1orf21, UQCC1, ATG4C, PKN2, CYP7B1, CLTC, ZER1, CUX1, MMS22L, ARIH1, CBFA2T3, POU2F2, DDX31, NEUROD2, NOL4, DHX38, PEX2, ENPEP, CAMKMT, MELK, TFE3, SC5D, ZC3H12C, CNTF, ERC2, DNAJB9, SALL1, PLEKHA1, MXI1, NRGN, INO80D, NEUROD6, FEZF2, SKAP1, JAG1, LMX1A, SLITRK3, SCML4, EML5, SMAD2, TTC8, MSANTD1, SUGCT, SIX1, DLG4, BTBD3, DRC11L, ESRRB, NEUROG2, SNX10, PCDH8, KLHL14, MBNL2, NAV1, SP3, TRIQK, SERTAD4, PHACTR2, PPM1A, NIT1, NPEPPS, LMO7, FOXF2, WNT10B, NCKAP1, PIK3CD, RSPO3, MNT, SLITRK2, RFX3, ASF1B, ASIC4, C11orf58, NKX6-1, EFNB3, OSTM1, PTPRD, OTP, CRIM1, EIF4G2, CACNA2D2, MPPED2, HS3ST1, GGCX, RPS6KC1, OPN5, DLL1, GALM, CRTAC1, ADSL, GPAT3, RBM39, ALX1, CBX5, LHFPL4, PCBP2, PRL, RORB, NCAPG, RIMKLB, PTPN6, DGKB, PLEKHA6, HOXB4, KLF7, PREX1, EBF2, SLIT2, ADCY5, YLPM1, SMAD4, MCTP1, UNC5D, ARL15, MAST4, ST18, USP1, SPATA17, AUTS2, EDNRA, PHF21A, IL20RB, LMBRD1, ZFR, ADK, UBR4, GPATCH2L, ZBTB17, JADE1, CNOT2, CDH22, ARID4A, CEP128, LARP1, SAXO1, USP7, PKHD1, GRM8, MAP2K5, PAIP2, BEND4, IKZF4, SNF8, KCTD16, SRR, UNCX, FKBP7, TPM1, USP21, NIPBL, TANK, CUX2, ZNF217, NQO1, SCUBE1, LRP1, GTPBP1, RNF220, CSDE1, DNAJC22, CDC42BPA, OTOF, WAC, VAX1, CDC14A, KIRREL3, MEX3C, PKDCC, BARHL1, POLL, AJAP1, KCNMA1, RUNX1T1, SMAD7, PAX5, FBXL4, MED14, CSTPP1, PRDM16, WNK3, MTA1, SEMA3A, RUFY1, CACNA1C, PAX2, NLGN3, PTGFRN, PLPPR1, WDPCP, NHEJ1, MKLN1, HGF, SOX4, RGS9, SMAD3, THOC2, CPSF2, EPHA4, CLVS2, ATF2, TCF12, RABAC1, PSAT1, DOCK9, SOX6, BRINP3, ZBTB2, SLC4A3, KCTD3, XRN2, KCTD9, ATOSA, ENOX1, MSX2, PROX1, ST6GALNAC5, PEX14, SCUBE3, PLP1, ARHGAP15, HNRNPU, NPTN, CXXC4, ZIC2, MYEF2, MEIS1, SRRM1, OLIG1, BCAS3, GSE1, SPRED2, PPP1R3A, PLPP4, PAX8, UBR5, NEUROD1, SCOC, DLL4, ENOX2, NR2F1, CCDC90B, ADAM22, SRPK1, ATXN1, RIMS1, LRP12, ZFHX4, E2F3, BTRC, PPP2R2B, DIPK2A, ARK2C, POU3F3, EN1, IRX4, HOXC5, EPHA7, DPYSL2, BCL9, TARDBP, SATB1, BCL2L11, NSD3, RIC3, DPYSL5, STXBP6, PAX6, PTGR3, MZT1, ONECUT1, SOX5, GAS1, CHD7, SOX3, ATP9B, MTMR4, HOXC13, HACE1, SPEG, ADGRL4, MAFB, PCDH19, CITED2, CADM3, ACTN1, SCN5A, TMEM182, GIGYF1, OTX1, SLC25A36, PIPOX, CSMD3, LHX5, ANXA1, RBFOX1, FOXC1, RYR3, SS18, PHOX2B, LRBA, GFRA2, XPR1, AP1AR, OLIG3, NEK6, ADGB, TARBP2, MICOS10, MEF2C, KIF23, DMRT2, BMP1, TSHZ2, ALPK1, LMO3, KPNA4, AHCYL1, MAB21L2, NOVA1, RORA, ANO4, HCN1, RBM5, ZBTB16, KIF2A, FOSL2, GDF6, SSBP3, PLEKHA5, CLYBL, OSR2, ZNF770, SHTN1, LDB3, HAAO, SKOR1, SRSF9, EVX2, GRIK2, SYT14, HOXC10, LINGO1, TP53BP1, RAB11A, SCN3A, MAF, NUP210L, AMFR, MAPRE3, NCAM1, HAND2, CDCA7L, GATAD2B, NPAS3, HEY1, PRDM6, GSX2, ARHGEF33, STXBP5L, NDUFB9, PRKCB, DNAJB4, ARHGEF10L, SLITRK5, HIF1AN, HMX3, MYO10, IHH, SNX1, OGT, SEC31B, EBF3, CETN3, ZNF385B, TBC1D5, CELF2, PTPRG, NOL4L, HOXC9, CNKSR2, NOG, NLGN2, SUPT16H, PRCP, PURA, PGPEP1L, TJP1, STK32A, DUSP4, ZBTB44, JARID2, TMEM260, RBMS1, TSPAN9, IMMP1L, GRID2, CDH23, TLE4, NRN1, ZNF423, ZNF385D, C1QL1, TENM2, NFKBIE, CTNNA1, HIC1, NKX2-2, NR5A2, PSMB2, RHOBTB2, NEDD1, HOXA13, ARHGAP35, RRM1, PDE4DIP, TWIST1, RBFOX3, DUSP26, EXOC5, MEIS2, LIN7A, ARSJ, REV3L, RIMS2, GALNT5, FOXN3, NAA30, PCDH1, NKX1-2, MLN, SNTA1, RWDD3, DBX1, PCDH10, POLA1, TMEM33, IRX2, FST, TOX3, UBAP1, POU4F2, EIF4E3, ESRRG, PKNOX2, CNOT6L, GRIA2, CADPS2, CHST11, KCNIP4, SLC39A5, CTNNA2, CEP162, ARL5A, NFAT5, SLIT1, RAB11FIP2, LIMD2, UBE3C, RAPGEF4, ARB2A, INSC, POLG, SKAP2, CLINT1, PTBP2, TNRC6A, SP5, PLCZ1, ID3, RSRC1, SERTAD2, RNF182, CREBZF, FGF8, GPD2, RGS7, USP38, TOX, AKT3, TRIM67, HMBOX1, PPIP5K2, KIF5A, PI4KB, SLC35H1, SCAMP1, SOX14, FGF14, CDK16, HERC1, MSRA, KCNC4, DLG3, G2E3, CACNA2D3, FOXP4, LTBP1, ARMC1, GPR85, KCNH8, ASXL1, GPATCH2, SETBP1, NFIA, LHX2, AMER2, PDSS2, PLK2, SIM1, BBS4, TTLL7, HTATIP2, PTPRQ, AKTIP, LCOR, KIF3C, MITF, ZNF644, UNC80, SPTBN2, PRSS8, DNAAF10, FLOT2, CRH, EPS15L1, SEMA4G, ZNF521, HOXC8, GALR1, DALRD3, TFEC, STAC3, TAB3, SEMA6D, NKX3-2, FIGN, BCL7C, CIB1, SKIDA1, SMO, FOXP2, AGTR1, TMEM161B, MECP2, EGR3, PCK2, KCND3, CPVL, POU3F2, PARD3B, PAFAH1B2, RASEF, FOXA1, IL1RAPL1, SUPT3H, SCN8A, SLTM, VRK1, TMEM163, SP7, CDX2, UBASH3B, VCP, TENM4, QDPR, CLPB, KCTD15, GABBR2, INO80, KLHL5, ERLIN2, PPARGC1A, IRX5, GABRA3, RBM10, LHX9, HSPA2, AZI2, KCNJ9, FAM78B, PTCH1, LDB2, GRK5, FILIP1, MBIP, ELK3, PRRC2A, GART, TBX2, VASH1, HOXA5, MBNL1, CCNT2, AKAP10, IRX6, F9, EIF5, NKAIN2, MNX1, POU6F2, TMEM59, ELAVL2, ACTRT2, RNF34, RNF139, TCF7L2, MTNR1B, FAM204A, CDIN1, FOXD1, YPEL5, PPFIA2, DNAH6, EIF4E2, CDCA7, MSX1, ZNF536, CDH10, ANKRD28, MAPK13, ASB3, TAF3, SOX21, NFYA, PPFIA4, ECH1, POU4F3, NKX2-8, CLUH, KCMF1, CCDC93, ITCH, GDF11, POU4F1, GATA6, CFAP20DC, NHLH2, LAMP5, PSMD14, ARHGEF6, NXPH1, SH3GL2, ETNK1, LMO4, PPP1R1B, SFRP2, RBM26, MADD, SAMD4B, SRBD1, FOXB1, RAPGEF2, TCF4, SOX9, GRIA4, PNN, DCLK1, TSHZ3, NELL1, SP9, PITPNM1, KCTD10, LHX1, MSI1, PIK3C2B, ZFP64, FLRT2, ZNF503, CLK3, ZNF148, ANGPTL1, MAP4K4, PBX1, HDX, SLAIN2, PKNOX1, ITGA1, DOCK3, KANSL1, HOXA6, MBOAT1, RBFOX2, RNF20, DPYD, TUSC1, PCDH9, DACH1, CDH8, TRIM8, POU2F3, OPCML, HNF4G, ATP2B3, TNKS, CELF4, CRTC2, ILK, CALCOCO1, ADCY4, ITPR3, FOXB2, IQCH, SAT1, WWP2, SFMBT2, FAM222B, ATP11B, PAX1, BEND3, ZFPM2, NR2F2, NRXN2, LIN28B, PCDH18, VSTM2A, FXR1, OXR1, GAREM1, CHD9, POU3F4, CLEC3A, HMX2, WNT3, BCL11B, HOXC4, VSX2, CERKL, MGST2, FAR1, NKX1-1, NRP1, ISL1, SFPQ, HOXB6, CADM2, ZBTB20, ORC5, ZCCHC7, GGNBP2, RARG, OTX2, TUBGCP3, SF1, CACHD1, PARD3, RRP15, GRIK3, HOXA1, NDST4, UMPS, KCNQ3, FANCL, OVCA2, DSCAM, TTC12, NFIB, DENND5A, ARRDC3, LRP4, ACIN1, BACH2, SPTBN1, HNRNPA3, EFNA5, PAPOLA, XBP1, BDNF, GZMA, PSD2, PPP1R12A, OGDH, WNK1, HIBADH, GPR84, BARHL2, MAZ, OSBPL8, SREK1, ZNF507, LBX1, HOXD3, YTHDF3, URI1, PLAG1, WDR7, ADAM15, ASCL1, AIG1, TBX18, CNDP1, SLC35D3, PRRC2C, HOXC11, MAPK10, LRRTM3, MARCKS, EIF4G1, FGFR2, SCRT1, GPATCH8, PIGV, HOXB2, OTULINL, CDH7, TTC17, TFAP2B, MVB12B, ASXL3, BCOR, GBX2, VEZT, FAM222A, SCN1A, MRPS9, SLIT3, LNPK, ZNF207, TFAP2D, CD40LG
